Paper: PMC8188357
Source: Rummagene, which extracts columns of genes from supplementary tables. Genes are given as human symbols even where the study used another organism, and not in the table's order.

Column: Table_7.XLSX-cutoff_-0_03_2351_genes-Target_gene
Caption: TargetScan v7.2 and KEGG analysis were used to screen the downstream genes of miR-1305 (**Supplementary Excel 4**)  Click here for additional data file
Genes (2285): RNF212B, SYCP2, LONRF2, TAC1, AAK1, STAT1, PTP4A1, SNAPC5, FAM117B, COL1A2, SH2D1A, IL21R, GPX8, ZNF626, GLRB, MYL12B, ALAD, TRA2B, SPAG1, WNK3, CTAGE1, RAN, COL21A1, BTBD18, NLGN1, MAGEA12, SRR, GFPT2, NIT1, SHISAL1, TBC1D4, FAM156A, LRRC69, LIG4, TMEM230, BROX, RAB27B, AGK, PAPPA, SCOC, FKBP14, SRSF6, ANO5, PARG, IREB2, CXCL11, PLIN3, COL3A1, CRIPTO, LIFR, PCDH11Y, CNNM2, KCNJ10, GTF3C4, SLC24A4, PRKAR2B, ZXDA, CPEB2, PELI2, CLCN4, FSBP, BCL6, CD164, DAAM1, ZMAT1, FGF20, TTC13, SOX9, LIN28A, TMEM69, KIF3A, KCTD3, ELL2, PNISR, ARHGEF15, ARL10, PPP1R15B, UBE2D1, ZNF576, CMTM4, CALB1, DNAH14, CCL18, C2orf15, SELENOT, BEND4, RNF180, IL17RD, ZNF81, PNRC2, APOBEC3B, TRMO, HAPLN1, SLC7A14, NADK, PPP4R3A, SYT6, DDX10, FBLN1, KRTAP24-1, MPHOSPH8, PARD3B, TEX9, ZBED4, ABL2, CYP1B1, LPL, PTBP2, ESR1, CYP3A5, PHRF1, SNX6, SUB1, OXGR1, LVRN, ZFHX4, TSPAN18, CHAMP1, FKTN, MBTPS2, MCUR1, GDF7, CLDN23, C2orf69, RAB11FIP2, MXD1, VAPA, TOM1L1, SKIC3, BCAS3, ZFP37, CYB5A, MKLN1, IPO5, NFAT5, PRSS35, HSD17B4, GYPA, GPC3, CENPF, BECN1, FLRT3, SLC5A7, DPP4, CNTNAP2, CLIP4, DTWD1, NOP10, CAT, TMEM170B, MOB1B, GMNC, REDIC1, HMGCL, DSE, SSMEM1, RFTN2, DEPTOR, TNFSF18, MBNL2, TRIM24, KCNA1, MAB21L4, KLHDC10, ZFAND3, NLRP3, TAB2, NEK10, EFNA5, LSM1, ACOT13, SLC16A9, THEMIS, SCCPDH, FAR1, RAB30, IRAK1BP1, PLIN2, TCF21, HS6ST2, GGCT, TRIM49D1, USP45, PARP15, PAX9, ZSWIM6, KCNK15, CLNK, FBXO28, ADAM22, FOXP1, MEGF9, KLF12, DCAF10, NGLY1, SOHLH2, TRIM49, ZNF749, SPRED2, DBF4, ZNF236, PIK3R1, PHLDA1, AGAP5, MROH9, ENPEP, PSMA8, ZNF605, AP5M1, NBPF12, SLC2A2, DIPK2A, VPS53, ZNF460, TEX29, RCBTB1, YAE1, RLIM, MDM4, FAR2, CDIN1, CACUL1, ORC2, ZNF708, ATG12, LRRC38, SMIM9, ZNF592, IP6K2, SPIN2A, SLK, SLC12A5, UQCC6, ZBTB7A, TSLIG1, ANKRD65, TCF15, MED4, CXCL8, CCDC169-SOHLH2, XIAP, GATAD2A, TLR6, CITED2, APOL6, LHFPL3, SIX4, SMAD4, HMG20A, STAM2, NCOA7, KNL1, CFAP20DC, PRTFDC1, SAMD8, ZIM3, PTS, CER1, STAP1, COQ6, CEP83, DAGLB, FOXD4L3, CTCF, MAP4K5, PAIP1, SLC23A1, DYRK2, FBLIM1, DDIAS, NANP, KCND3, THRB, IL18R1, SMARCA5, CFAP92, ZNF317, CAV1, LPP, NIN, UTP18, PRY2, STRN, TPPP, CLDN10, FCRLA, CCNL2, AMOTL2, SGK3, WDR83OS, TLL2, POTEE, TXNRD1, GNPNAT1, INTS6, ABCD2, USP13, SHCBP1, TRIM33, PARN, BET1, PLEKHG1, ESRRG, FOXO1, GRAMD1C, PPP1R3G, VAPB, BMP3, DYDC2, CPSF4, PALM2AKAP2, RAB4A, CACNB4, HIF1A, ZNF830, PTPN14, NCR3LG1, SLC7A6OS, COX19, CEP63, RCHY1, BLTP3B, CD226, NPR3, CNTNAP3B, E2F6, ASH1L, LRRC58, ADH4, FOXP2, APOBEC3H, OAZ2, PAIP2, CCDC7, NFATC3, ZNF557, DNAAF6, APBB2, CCDC126, GASK1B, FBXL3, CLDN1, DIAPH2, NFYB, GID8, MAP3K21, RPL36A-HNRNPH2, PLSCR1, ZNF503, STRN3, POLR2D, CCDC90B, HOOK3, SMUG1, STS, AR, CDC25A, PRKAA2, TTBK2, TMEM215, HS6ST3, TTC39B, CTBP2, FGL1, RUNX1T1, HOPX, SOCS5, FBXO15, TBC1D3F, NPHP3, PCDHB10, CKAP4, MYCT1, FGF7, MED13, MTMR2, HIPK1, FSD1L, SNRPA1, CORT, CST9, GPATCH2, CTDSPL2, TMA16, SLC4A10, RNF138, SUV39H2, ANGPTL7, CLVS2, DNAH5, VGLL2, XK, SAMD12, GHRH, PIH1D1, KIF4A, ZC3H15, ZBTB20, SAMD5, DAB1, MAP3K7, MAU2, CLASP2, H1-3, GLRX, JMY, TRPM3, TUBGCP5, TCF24, METTL27, BTF3L4, NET1, ABRACL, TEX15, PRELP, RFX7, ZNF287, GDA, HACD2, ABRA, EFNB2, B3GALT5, FAM185A, RWDD3, PRPF4, PRKCB, EIF2AK3, GRK4, CAMK2A, HOXA4, CYP2E1, THUMPD3, PKIA, SMCR8, KCNH5, SPX, CALU, KANSL1, PPCS, EPYC, RNF128, TAF1C, UBE2G2, PSIP1, SMIM7, PRR23C, HIVEP3, SLC26A4, H2AC11, PLXNC1, TADA1, COG6, KBTBD8, LNP1, ARHGEF9, GCSAM, ST3GAL5, EN2, CYSLTR2, IQCK, B3GNT2, BTN1A1, GPR26, RNF125, KRR1, ASB15, NSF, SYNJ2BP, GINS4, TMTC2, BTLA, UQCRB, GLI3, GLOD4, IMMP2L, SNTB2, ERAS, ARL17A, MYCBP, GATC, MLLT11, SPATA13, KLHL5, SPRED1, RCAN2, SEPTIN9, TSHZ2, MAT2B, AHCTF1, CAPN3, PTGER4, ZNF200, PEX5L, ITGA1, RBP2, NIPAL1, NGRN, NPM3, H4C8, ZBTB6, IARS1, TMEM18, C1orf21, FAM13B, TRPV3, NPAS3, DGKE, EYA2, SYT14, SMAD3, CNTN4, PRELID3B, DAZL, EDEM1, SAXO6, ATOSA, ZNF550, ATP11C, ZNF320, PCDHB6, NAA38, LBH, HSP90B1, YME1L1, PIGA, SLFN5, ARRDC4, HSPA13, GADD45A, FAM186A, ZBTB21, HTR2A, ZNF578, SAMSN1, LYRM7, ZNF23, CREBZF, AMIGO1, CEP20, ZNF705A, FMO2, PTAR1, CAPN7, ZNF398, LUZP4, KLHL24, TOMM6, PPP2R3A, PPARGC1B, MS4A10, RBMS3, SMIM30, BMPER, HES1, CNTN1, TMTC1, PREX2, F12, PAK3, SLC25A23, LRRC18, WNT5A, TGOLN2, PEX19, CFAP96, FAAP24, RASSF4, HDGFL3, MITF, PSMG4, RNPC3, OSBPL10, GPATCH2L, ITFG2, TIGD7, VWA2, PGGT1B, QRFPR, ERCC8, TSPAN2, OR2M3, CLHC1, CNOT6L, RTL3, SSPN, KIF4B, NDUFA12, BCAS1, CXCL10, MIS18BP1, MRPL30, PSPC1, TLK1, MFAP3L, NR2C2, PGAP1, MDGA1, ATXN1, IMPG1, DBT, TRIM44, MEIOB, TBC1D3B, FBXO34, NIFK, PAGE4, PCLO, RABAC1, DZANK1, AKAP5, SLC25A3, GALP, PSMD5, GOLGA8K, ZNF12, MSANTD4, ARL14, GRM1, ISCA2, FAM156B, MTMR6, FITM2, GOLGA7, CCDC74B, ACACA, TMEM45A, PMS1, RALGAPB, NUP58, ZNF568, RMI2, TNFRSF19, IQCJ, TMEM38B, ERLIN1, PCTP, CCL20, ZNF41, CYP2U1, BKGD, LRRTM2, ZNF664, RSF1, RAB29, FRMD4A, PLEKHS1, EXOC6, ULBP1, NRIP1, TSC22D3, GUF1, ZNF726, NAP1L2, RBPMS, PABIR1, CBFB, TNFRSF11A, NOM1, ST6GALNAC5, BACH1, FAN1, GABRA4, GCNT4, PWWP3B, ARHGEF12, SLC35D4, RSRC2, CC2D2B, PLCL1, FDX1, GK5, ZCCHC14, DLX2, VAMP7, SOX11, TLL1, BAALC, RGPD2, ERO1A, PPDPFL, SP8, TDRD10, CCDC73, MINAR1, BZW1, F2R, PRAMEF20, IL22RA2, UBXN2B, ZNF474, MOBP, NAV2, PPP1R3E, NAP1L3, KBTBD11, TUBGCP4, B3GNT8, TRIM45, GHR, PRMT3, SLC35A5, AASDH, TCN1, DZIP1, SLC33A1, PLEKHA8, SYDE2, KLHL1, RAD21, HASPIN, ZNF804B, ERBB4, IL26, FGG, ADNP2, GNRH1, SEC24D, STARD3NL, GAS2, NDE1, MACIR, AKIRIN2, ENPP6, NRAS, HDHD2, GDI2, ACOX1, AKR1D1, ANXA4, KCNJ2, IL6R, H3C7, CXCR2, KLLN, ZKSCAN5, TCHH, PFN4, ZPLD1, ZFY, TMEM132B, PLEKHF2, RBMS1, MGME1, AMBN, TET1, ZNF431, GOLGA8H, C6orf89, ZCRB1, FAABTP, IL1A, UBE2V2, ZMAT3, NIPA2, PRM1, CEP104, HYCC2, RPS28, UAP1, ZNF141, SLC7A7, SLX4IP, TRAPPC11, RAMAC, PABPC4L, ANKIB1, RTTN, STK32A, PPIG, ENPP5, ZNF485, DTL, S1PR5, SEMA5A, BACH2, ATP5F1E, TNFSF4, RIC8B, B3GALT2, SKAP2, PRR14L, MRTFB, CCDC14, TAB3, FAXC, LBR, TACC3, VKORC1L1, TP53, MALT1, DUSP22, WDR19, CCSAP, NHLRC2, ADAMTSL3, FAM120A, GPALPP1, ANXA3, SNAP23, DTHD1, RPN2, EEIG2, KLHL15, ATP5MJ, SYT11, NAMPT, H4C9, EHF, C3orf80, RUNDC3B, KCNIP4, C1orf174, RWDD2B, ZNF280D, ECPAS, CEP85L, ZNF546, PRKX, C19orf44, GPRIN3, LYSMD3, MAK, ASPH, ZBTB44, OPALIN, TBC1D24, PDZD2, PHIP, SPIN1, RBMY1A1, ZNF471, GALNT3, OIT3, AGO1, ERC1, TOGARAM1, MIOS, C1QTNF7, VWC2, TMEM35B, PDE5A, ELOC, ZC3H12C, SLC15A5, ITGB6, RBM48, PTGR3, ELMOD2, ALDH3A2, TMEM106B, IL1RAP, LZTFL1, PANK3, EVA1A, TULP4, NBPF8, TK1, MRS2, ATF7IP, PDE6A, C5AR1, NDNF, REC114, MTPAP, NBPF3, SUMO1, GDI1, SH3BGRL, ARL6IP6, TACR3, SENP5, PTPN11, TMEM71, LUZP2, THSD7B, PTPN20, ZKSCAN1, CRK, TMEM41B, SETX, TCF4, OCLN, VPS29, CSTF2, SLC43A3, FAM8A1, ETV3, PTK2, GEMIN2, GOLGA8J, EID1, S100B, HAS2, DIO2, RPL22, MFAP3, ITGB1, SLITRK2, VGLL3, SAV1, GEMIN6, TMEM183A, MTERF3, ZBED3, FAM110B, WDR5B, OTUD7B, ENO4, FZD3, IMMP1L, ARCN1, DST, EIF1AX, ELK4, PRAME, AGPAT5, HIPK2, HNRNPK, FBXO5, CXCL1, ZIC4, SPATA17, KCNN3, TMEM35A, AP1S2, TMED6, MFSD6, CANX, ZNF804A, THBD, ARL5A, SRSF1, RIOK2, CXADR, SPRY1, PANK1, PIWIL4, JAG1, LRRTM3, RIN2, NIPBL, OTUD1, SHOC2, GRIN2B, FLRT2, DIDO1, ZNF652, HCN1, MYBPC1, TMEM168, HYCC1, LIN52, CYP27C1, DLX3, THAP6, GTF2I, SLCO3A1, PHACTR3, KRCC1, CCDC25, SRSF5, PAPOLG, PDIA6, NFATC2IP, SOWAHC, PIGF, CASQ2, AKAP11, TLCD4, ASCC3, ZNF780B, PRSS53, RBMY1E, ARMCX2, SHROOM4, MICAL3, PUS7L, OTUD3, CAMKK2, RNASEH1, TMPRSS11E, RRAGC, LYRM2, IQGAP2, ANKRD13C, TRPA1, F8, RSPH3, NTSR1, PRKCD, DEMA1, SIAH1, ZNF540, RABIF, KIF20A, SPOP, VMA21, SIGLEC1, SPTBN2, GOLGA6L10, IGSF3, FSTL5, NPTX1, CDC42SE1, CTSZ, PABPC5, ST8SIA4, NEXMIF, LAMB4, ZNF100, PLA2R1, DNAAF11, GBP6, KIF3B, PLA2G1B, SFXN2, SPCS3, KRTAP3-3, EIF3H, SCP2, TFB2M, ZNF721, KIF21A, GJA1, ZNF224, ZNF470, ZFP28, LIN28B, ST7, BTN3A1, IMPG2, BLOC1S6, APOBEC3F, USP33, OSTN, ZC3H7A, LRRC49, MARCHF1, PTPN4, PREPL, C18orf63, DDX60L, BRD10, RIMS2, AMER3, GULP1, PBLD, DEFB118, AZI2, IL12A, ZBTB41, ZNF263, CCL22, PTGES3, TFEC, SMPDL3A, TMTC3, RD3L, FAM135A, CYB5B, AFF3, CFAP91, SLC44A5, TERF2IP, DCTN5, DCAF12L1, USP51, CRCP, RNF149, KIF5C, OR1E1, LARP1B, NDFIP1, BCLAF3, H2BC17, ADAR, FAT3, AMER2, SLC38A1, RGS17, IRAK3, OR6T1, TIMM23, EMCN, ANGPT2, ACAT1, ZNF782, ZFHX3, ZDHHC21, EEF1A1, SELENOI, NECAP2, INSL5, PGRMC2, TMPRSS11D, NAA30, IGF1, TMOD1, DNAJC16, SLC35F3, DYNLT5, HADH, PROX1, PIK3R4, GLRX3, POGLUT3, ZBTB18, SOWAHA, HSPB3, INPP4B, FAM149B1, ACE2, OLFM4, RCAN3, GTF3C3, ZNF207, EPHA4, DCLK1, PLOD2, CFAP43, PROM1, LNX1, ZSCAN18, GLDN, XPO4, L2HGDH, PGP, RNF146, CYP26B1, ILF2, GNA13, NBPF1, LHX8, RBM7, ATF3, PRDM10, ABCA10, GNE, PDK1, NF1, CALD1, HEATR5B, WWP1, GPR75, ZNF106, PPM1E, SEMA6D, FUBP1, TDRD7, FBXO30, HJV, TASOR, SOCS6, CYP4F3, NOL4, BCLAF1, KHDRBS3, SLC18A2, ARID5B, ID4, PARPBP, TMPRSS13, SLCO1A2, COMMD1, INHBA, CRAMP1, CDC20B, DHRS1, LRIG2, INO80D, ARHGAP42, JAM3, ZNF850, HOATZ, DGUOK, NOC2L, COPS8, KBTBD6, ATP7A, IPCEF1, TMEM33, NDUFS5, PRPF31, FBXO25, HRH4, PPP1CB, AASDHPPT, TBC1D3H, KIAA0513, SDHAF3, SDHAF2, DENND4A, RBBP8, SPOPL, HECTD2, KITLG, ZNF564, PRC1, ZNF473, SLC30A4, CDCA2, MCF2, LYVE1, COA6, RANGRF, DNAJC27, CEP41, LUZP1, C12orf60, SHE, CYP19A1, DLGAP2, CRLS1, PGR, ABCA12, TENT5A, PRTN3, EDARADD, PIK3C3, DCN, ARPC1B, ARHGAP19, ONECUT2, SP3, CHD9, CEP290, ANTXR2, LMOD3, RALGPS2, HS3ST5, CREBRF, HLA-DOA, TEX30, HSPA4L, CCDC18, IGF2BP3, COQ10B, PIK3CG, SCARA3, IFTAP, ZFX, NFIA, SLC37A3, SELENOH, HMGA2, HOMER1, SP4, ZNF234, TMEM67, FOXN4, FFAR2, CEP44, CHST3, PIEZO2, C15orf40, AFDN, ZNF705B, MAP7, DYNLL2, CSNK2A1, SLC35B4, PTPDC1, FCHO2, LARP7, SKIDA1, ZNF621, CYP7B1, LCOR, FAM76A, AMFR, ZNF84, VPS37A, HDX, ZPR1, ITPR2, CRH, BCL2, AGPAT4, RBBP4, SLTM, NRG3, LGR4, CCDC141, EPHX4, POMP, NHLH2, JAK1, KLHL32, TRABD2A, CPNE4, ZNF10, SGPP1, NALF1, MAPKAPK5, WDR3, TOPAZ1, SOCS2, ZBED6, UBA5, CLEC6A, UBTD2, MPV17L2, VPS50, HNRNPUL2, HS2ST1, ZDBF2, KLHL21, ARTN, ZNF544, TRA2A, OSTM1, MBNL1, SLC25A46, ZNF264, TMEM135, MXI1, RNF150, WEE1, TTL, CHRNA3, DGKH, OXTR, CHL1, ZNF594, REP15, MTHFS, CCT6A, PEX13, RGPD1, ZCCHC24, BBX, SFMBT2, MAN2A1, KLRC3, LITAF, HMGCR, EDEM3, DYRK1A, IKZF2, ZC3HC1, TBC1D3C, TSTD2, LARP4, QKI, SLC16A1, ALKAL1, FAM168A, MBLAC1, BLOC1S5, NFRKB, DTWD2, CDCA7L, B3GNT9, PLET1, PALLD, KPNB1, GGPS1, ALX4, CMPK2, STYX, CEP170, TRAF5, ARMC9, SRPRB, BANK1, TDRD5, USP46, GPR83, ATXN7, GOLGA8G, SKIL, SGMS2, PTPN21, DDI2, XKR4, RGS18, EVI5, CKAP2, ARID4B, PAQR3, FAM133A, COMMD5, TRIM9, DNASE2B, EFR3A, AGTPBP1, TTC14, PRDX3, TTC23L, CIAO2A, XRCC4, CSRNP3, APOLD1, FRMPD2, JMJD1C, SMIM10, CD200, OR51E2, PMAIP1, GPR37, FUT9, PRKAG2, IKZF5, TRPM6, KCNB1, CSGALNACT2, GGCX, TP53INP1, CBL, ASXL2, DHCR24, ZBTB11, PRKG1, LYRM1, RASSF3, GOLGA8N, KIF23, PRICKLE2, PPP2R2B, COPG1, ANP32A, ARFIP1, STON1, ADAMTS5, KPNA2, ADD2, NMU, CABCOCO1, THSD7A, NFIB, FAM169A, ZWILCH, CACYBP, FAM81A, KLF10, POLR3F, CCND2, ACVR2A, IL23A, ENAM, CAMK4, NEBL, GIPC2, TBX4, C17orf100, AFMID, JAKMIP2, LMLN, TMPPE, ANKRD11, MAP10, SLCO5A1, MTUS1, RYBP, ENDOD1, QSER1, PHAF1, STEAP2, VSIG1, CASP6, DOK5, KRAS, ZNF670, ZNF569, SEC11C, SRP9, ARL2BP, CADM2, SLC35A3, RWDD4, SCD5, SEPHS2, GABRB2, GAN, PPP4R2, ANKRD49, MAB21L1, MTFR1, PSMD10, ICE2, MBP, UNC13A, SUSD5, KMT5B, POU2F1, ANKAR, CRTC3, GOLGA8F, SLC16A5, GRPEL1, IGIP, CDK19, RHOBTB1, CDK2, USP53, ZNF660, TMPRSS11A, COL14A1, TBC1D3G, SACK1A, MAB21L2, GRM8, KRT38, OSGIN2, NXPH1, PRRC1, TARDBP, KIF14, PHF14, PLA2G12B, P4HB, ALS2, CENPW, WBP2NL, LMBRD1, DDX43, TMPRSS4, SERINC1, COLGALT2, UTRN, UBAP1L, ADAMTS18, FOXO3, RSL1D1, C8orf44-SGK3, RBMY1F, PDIA4, RPS17, AKAP1, POLA1, SLC25A12, DCUN1D1, DLL3, TUB, IFI44L, NPAT, VPS13C, TSPYL5, RAD54B, CLOCK, CAPS, ERGIC1, SAYSD1, ACVR2B, MFF, MIDN, FOXD4L6, PYGO1, GPR65, GOLGA8R, LRMDA, GOLGA8O, AADAT, PCDH10, NME5, NUGGC, HOXA13, ABTB3, FAM135B, RORB, EGFR, CLDN6, KCNJ3, EDIL3, NR3C1, ERICH1, CPE, RAPGEF6, PNO1, PTPN13, SCN7A, VHLL, RSL24D1, MDM2, ALKBH8, TRHDE, WDHD1, LDLRAD4, TMEM255A, CHCHD5, CCDC180, EPG5, SRSF3, LMBRD2, C1orf185, NSL1, PLCE1, CD36, DENND2C, LRRC4, AKR1C2, CARTPT, MSH2, COQ5, STX16, NSUN4, ARMH3, DNAJB9, SMIM13, TMEM117, HTN3, KCNJ6, NSD3, CLDN16, GOLGA6L6, SALL4, CD58, BTBD7, ERMP1, RASA1, NR4A2, YTHDF1, TMX1, ZNF793, CCL8, GOLGA6L9, DHX15, CCNI, ATE1, TIPE3, RIMS1, CLTC, UBN2, MSH4, EXOC5, C1orf52, DTNB, DACT3, ACTL6B, TOR1AIP2, MED28, LIN7C, PPEF1, MACC1, RAG2, GRB10, UBP1, ST20-MTHFS, ITGB3, ITFG1, DNAAF5, SLC60A1, ACACB, UNC5C, SLC35F5, INSC, NFATC1, MRAP2, FRA10AC1, SOSTDC1, TFRC, PRSS23, ZNF555, RPS29, RNF175, KMT5A, TBC1D23, ARF1, IFI16, CCDC50, TERT, CDK6, GSKIP, POLQ, CDCA7, CCDC102B, KLRC2, GPN1, WASL, MTCP1, PRPF38B, DOK6, NPY1R, MRO, PCBD2, RIPK4, TRAF7, DAP, INPP4A, P4HA3, GALK2, TMEM70, PALM3, CCN2, GPR18, DCAF4L1, STOML3, IKZF1, CISD1, BPNT2, MKRN1, MMP16, RPP30, FCAMR, COL8A2, SSX2IP, CEP78, NAA25, BRI3BP, HSF2BP, CMTM1, FGF10, RSPRY1, SFTPC, NUS1, EMB, TMEM263, RPAP3, PDE11A, MEIOC, TNR, GAB2, DDHD2, KATNBL1, SPO11, MTCL3, CHM, MAP3K2, TUBA1A, H2BC9, OTX1, RTKN2, CHD6, SCGB2A1, HAVCR1, TRMT61B, OGA, CHIC1, RBMY1D, SLC25A24, DMRT2, TRIM49C, SALL1, SLC25A5, DPH6, PDK3, METTL4, ARF6, TENT4B, ETF1, UBQLN1, ODF2L, SAT1, USO1, SETD6, EPSTI1, IL2RB, SPINK2, SLC1A2, ERMN, HIGD1A, ZNF365, MAGT1, COPA, VWA8, PNMA8A, ST6GALNAC3, SETBP1, HTR1D, ATP2B4, CCNT1, EIF3M, ATP5F1D, CCDC148, ZNF25, PTPN22, RASL11B, KIF3C, PAFAH2, TSPAN6, CCDC47, RALGPS1, COX15, SAA2, SEL1L, PATJ, PSEN1, ADH7, AKAIN1, ZNF124, PAH, CEP350, RBM47, DLEC1, ARFGEF3, SEC61A2, SNX24, HUNK, RND3, HGF, PDIK1L, KIF2A, TMEM65, INTU, KLF7, LEF1, PHTF2, CPLX2, COL15A1, SGCD, PRIM2, CDKL1, NIBAN1, NUP153, DMXL2, NEK1, EYA4, LRP11, KCNQ5, ZNF805, PPP1R3A, ZCWPW2, DDX20, OSBPL9, SPOCK3, CDK14, WDR48, TFAM, RMND5B, FEM1B, TRNP1, FDXACB1, PKD2L2, TBKBP1, KCNE4, DCAF16, UVSSA, GCSAML, MID1, BRWD3, SERP1, FBXO43, KIF5B, SLC30A8, EFCAB6, RC3H1, THAP1, STEEP1, LRRIQ3, USH2A, NPBWR1, TBC1D3, HIKESHI, MEI1, XPO1, G2E3, MLLT3, SSR3, TLR3, PRKAB2, KIAA0408, TMEM128, CCN6, VSIG10, ATRX, FHDC1, SELE, IL18BP, TAOK1, EREG, COMMD9, ZNF333, AK3, FRMD6, GPN3, UPK1B, PIAS1, DENND5B, MLLT10, CNTNAP3, PDLIM3, METTL15, FEM1C, IL2RA, CHCHD3, PYHIN1, NFKBIZ, TRMT1L, RBMY1B, FGFR2, WDR17, CHD1, IRX2, NIPSNAP1, NBPF11, DERL1, RIC3, KRT8, SLC25A32, LNPK, ZBED11, LYSMD1, PPP2R5C, ANKRD30A, DR1, MORN2, RPL23, GPHRB, RPUSD4, CCDC88A, ZC3H6, MINDY3, UBXN4, METTL23, FAM199X, PPP3CB, GTF2A1, POLR3G, ST8SIA1, RIMS4, ETV5, MAGEA4, KDM5A, RNF44, USP28, PKIB, PGM3, ZBTB37, IPO7, SMC1B, TNPO1, PTEN, SOS1, GAB3, PGM2, ABCE1, PRCC, PPM1A, NBEAL1, SNX30, AGAP1, ASXL3, STON2, MAGEB17, KIFBP, DIRAS1, ARL6IP1, EPHA3, LHFPL7, SLC17A8, IRAK4, MICU3, CCDC179, SELL, SLC12A1, APOBEC3D, HSPA5, ZDHHC6, DEK, RGS20, CNEP1R1, RCOR3, ZNF705G, NAA50, GCNT1, EMSY, RAB21, C2CD5, SERINC5, CA3, SUDS3, SLC22A15, TRPC3, CACNA2D1, PARP11, CREG2, AP3B2, ALG10B, LPIN2, CGGBP1, IYD, PADI2, TSR2, PSMA6, SEC16A, NDST3, ATP8A1, SLC10A2, AMD1, HSPA1A, TAL2, ZYG11B, HIVEP1, MRPL1, DGCR2, MPP4, ARL13B, SINHCAF, NEK6, GSTO2, CPSF7, C5orf22, ZNF138, MYLK4, PPP1R2, GMCL1, EBF2, ADRA2A, RRM2B, INPPL1, SMS, GCFC2, MEDAG, EPB42, JCAD, PRLR, PAPOLB, GLRA3, STIM2, KIF26B, APPL1, NUCKS1, FGD4, LSM12, ZBTB8B, ARL4C, HEATR5A, SFPQ, NCAM2, LCA5, HOOK1, AFF2, SYNPO2, SYAP1, SLC36A4, TRAPPC13, DGCR8, IL15RA, G3BP2, TGFBI, ZNF417, TTLL7, DESI2, CEP126, RSRC1, FYTTD1, ESM1, ZBTB10, JPH1, MPP1, RAB31, PCF11, LATS2, TAF4B, CDYL2, ZHX1, JADE1, PPP1R3C, FANCF, TCP11L1, RICTOR, MPRIP, GOLGA8B, MACROD2, MEI4, PFKFB3, NUDT11, LPAR1, KYAT3, DTD2, PDCD10, ATG16L1, LHX9, CPSF3, CELF2, CWC22, LRPPRC, DENND6A, WASF2, CLINT1, GOLGA8A, ZNF281, ZNF575, CAND1, AK7, B3GNT5, ADGRL4, PLA2G4D, SH3KBP1, TTC32, PTGER2, RIPOR2, GPR88, PDE4DIP, MAMDC2, ZNF679, TBC1D15, SORCS3, CHP1, CFAP54, AMMECR1, MAGEH1, PWP2, C21orf91, PLD5, OTULIN, LYPD6, PBOV1, GNG2, HEY2, NPY5R, ADNP, CSAD, GNGT1, TECPR2, RB1, METAP2, TMEM144, PLXDC2, UTS2B, FAM241A, ASPA, KCNMB1, AK4, KLF5, UBLCP1, ENPP4, TENM1, MAEA, FKBP11, EYA3, SRGAP2, RNMT, ATAD2B, TSN, KHDRBS2, ZBTB3, C3orf38, ABCB10, TGFB2, SOX30, ZFP91, MAN1A2, CHDH, CENPE, SLC24A2, CD59, CCT4, ANAPC13, CHCHD1, H3C3, EN1, ATP2A1, GLCE, RGS2, USP10, CLIP1, COX18, SLAMF7, KIAA1614, AHR, SLC26A2, MRPL27, TSLP, ZNF329, MAP2, FIGN, MMGT1, ZNF483, KLRC4, CHMP4B, ZNF66, ABCG4, DCAF8L1, NIPSNAP2, ELAVL1, TIMP2, TGFBR3, ECHDC1, TMEM167B, ZIC2, CYCS, PDZD8, GOLGA6L4, TTC17, MAFK, GADL1, ERC2, CD109, DSTYK, CRYZL1, STXBP5, TENM3, TMEM123, KLHL42, VPS26A, ZNF549, MROH2A, FBXO40, LDHD, BICD1, ETV1, ZNRF2, TMEM220, POGLUT1, CLVS1, ZNF662, BCL10, C18orf54, NKIRAS1, CAMSAP2, BRS3, ZNF766, ZHX2, COX7B2, NIPAL2, UBE2W, USP14, CCNF, APOBEC3C, TMEM245, TCTN1, CAVIN2, OLFM3, PDHB, HUS1B, AFG2A, PEPD, ZNF705D, GOLGA6L1, ZC3H12D, COL25A1, FOXN3, TMEM164, PRY, MCFD2, EML4, WNT16, NOL9, TRAK1, GRAMD2B, PLCXD3, GOLGA8M, GRM5, ESCO2, ATG4C, CD44, CTSV, TMEM47, ZNF669, HNRNPH1, LYSMD4, NOP2, USF3, RPL31, KLRC1, CCDC121, DMP1, ZNF337, SSTR2, TRIM4, NUP37, PCDHB5, TGFBR1, BDP1, TET3, BAAT, NDUFAB1, ATRNL1, TCEANC2, PAPSS2, PRDM6, WDR89, ELP4, SAXO1, PFDN6, RFX3, TAF1A, RBMY1J, TLCD1, ESCO1, ZBTB8A, DARS2, HUS1, ZC2HC1A, FRYL, ZNF814, DCK, CREB5, CCNG2, RASA2, ANXA2, TRIM23, SACS, DRD1

Column: Table_5.XLSX-Sheet1-Unnamed_2
Caption: (EIF4B) were the top five proteins predicted to bind with circ_0088300 (Figure 3A and **Supplementary Excel 2**)  Click here for additional data file
Genes (15): RBMX, FUS, QKI, SRSF10, YTHDC1, YBX1, PABPC1, NONO, SRSF1, ELAVL1, ZFP36, KHDRBS3, SNRPA, MBNL1, EIF4B
